Paper: PMC9585581 (part 1 of 2)
Gene lists read by software from the paper's tables and supplementary files (Rummagene). Names were converted to human gene symbols, whatever the organism studied; row order is not kept.

Column: cn2c00544_si_002.xlsx-Proteins-Ensembl_Gene_ID
Caption: cn2c00544_si_002.xlsx
Genes (215): POLQ ADAR COL6A6 ZSWIM6 SLC2A1 GTF3C1 TTBK1 OR6C68 MYO9B MLLT3 UBA1 NAGA KMT2C DNAJC13 PRORP GTF2H3 SKIC3 SEMA4C SSBP4 NLRP8 KCTD9 ADRA1B TSHZ1 N4BP1 DRD2 SELP NHS PRDM8 FOXL2 BAHD1 NCSTN PEG3 WDR47 EFL1 KRT9 TOE1 ATP1B1 MAST4 ZSCAN18 WDR27 AMOT SLC19A2 FRMD7 PBX4 DCHS1 TLN2 LYG2 BCL9L AFP ANKRD11 CR1L CASKIN1 ZNF572 HSP90AA1 TEP1 ICA1L PLSCR1 NEK8 TMPRSS15 OR9Q2 TRPM3 SERPIND1 PLCB3 ATP5F1A TYW5 TAGLN LGR4 NFYC SH3PXD2A C1QC C2orf78 SLC8A3 XRN1 ANAPC1 GALK2 PCLO MOB3A UBLCP1 FXR2 SIPA1L3 TP53BP1 GRIK1 PRUNE2 KCNU1 RAB4B CCDC148 NT5C1B TUBB2A SHLD2 JRKL PALMD GMPPB RAB3B GRIN2B IRF2BP1 CHML HELQ SMC6 WDR24 E2F6 CABYR SLC12A2 PCOLCE SMYD4 ASXL1 CAMSAP1 LRP1 DDX54 SLC24A1 RNPS1 PCCB COQ8A IRF2BPL NUGGC KDM3A GGPS1 HINT2 GABPB2 ANK3 ERO1B CKB ADGRG4 COPS6 TET2 DUOX2 MCU PRDX1 PFKP EPM2A KAT6A DTX2 BMAL1 SOX1 ADGRL3 RAPGEF6 STAU1 TTN CHSY1 ZNF549 STIP1 ATRNL1 HSPD1 KAT8 AFDN SACS KIDINS220 KIAA1549L COL4A6 BCL9 TCF25 GCDH C2CD2L COL1A2 USP17L19 SH3GL3 OR10H4 LINGO1 GAPDH TMC2 IL22 IL36G CLCN3 PKM CSTF2T PPP1R14B NAGLU RGL1 ABCC9 LINGO4 INVS MUC16 ZNF296 FUBP1 ROCK1 SHANK2 CNNM4 SLC22A23 ATAD3C ADAM10 KCNK13 ACAN ZIC3 BBS10 TENM1 COL3A1 GON4L ZBTB40 FREM3 NNMT KANK1 MFSD6 TMEM106A AKAP13 EEF1A2 TAX1BP1 SLC46A2 IMPDH2 LRRN1 ABCC12 HRNR NFAT5 TBX15 GLYATL1B TMLHE ADGRG7 RAD54L CDC14C CFAP43 GPRC5A LAMA5 PLB1 INPP5B TBC1D20 USF3 RBBP8NL

Column: cn2c00544_si_002.xlsx-Proteins-Gene_Symbol
Caption: cn2c00544_si_002.xlsx
Genes (233): STAU1 SACS SH3GL3 BCL9L PLB1 CNNM4 NAGA TAGLN KAT8 KIDINS220 EVPLL SSBP1 PKM GGPS1 ZBTB40 TET2 ZNF296 CABYR SELP TLN2 TRPM3 RGL1 ATAD3C PRDX1 RBBP8NL SMYD4 MIF COL4A6 CASKIN1 TBX15 KCNU1 WDR27 NFYC XRN1 KAT6A ASXL1 MLLT3 OR10H4 ATP5F1A CCDC148 HRNR C1QC KANK1 CFD OR6C68 USP17L19 ADGRG4 BAHD1 TP53BP1 COL6A6 CHML RAB4B SLC46A2 RAPGEF6 PLCB3 GON4L HSP90AA1 COL3A1 AMOT GALK2 WDR47 BBS10 COL1A2 USF3 WDR24 PRUNE2 TYW5 MDN1 GLYATL1B PCLO ROCK1 BOP1 MAST4 FUBP1 NNMT SERPIND1 LAMA5 TBX22 GCDH HINT2 BCL9 SEMA4C PBX4 ABCC9 ZSWIM6 GTF3C1 GPRC5A ATP1B1 TMC2 KDM3A EPM2A FXR2 SLC8A3 DTX2 BMAL1 CSTF2T ADRA1B IL22 N4BP1 LYG2 SIPA1L3 TBC1D20 LINGO4 RAB3B TMPRSS15 ZSCAN18 PRDM8 SKIC3 FOXL2 TSHZ1 CR1L GTF2H3 ZNF572 TCF25 NAGLU NUGGC JRKL MUC16 OR9Q2 IMPDH2 SHANK2 CRHR1 SLC2A1 KIAA1549L DNAJC13 TOE1 GRIN2B IRF2BPL PRORP PCCB SMC6 FREM3 PEG3 NCSTN TTBK1 HELQ SSBP4 CLCN3 ZNF549 CKB GOLGA8J LRRN1 SLC12A2 ADGRG7 CAMSAP1 E2F6 IRF2BP1 SHLD2 DDX54 AKAP13 NFAT5 PCOLCE ANAPC1 ZIC3 GABPB2 MMP28 KMT2C CPSF1 LRP1 AFDN SCRT1 INPP5D SLC22A23 ERO1B ABCC12 ADAR FRMD7 MYO9B TTN ANK3 C12orf76 PLSCR1 PALMD MFSD6 KRT9 AFP COPS6 OR2B3 TMLHE INPP5B LINGO1 FGA NT5C1B INVS GMPPB ADAM10 TENM1 KIR3DS1 UBLCP1 HSPD1 TEP1 RNPS1 CHSY1 GAPDH UBA1 SLC24A1 COQ8A MOB3A STIP1 PFKP NEK8 NHS ACAN NLRP8 EFL1 SH3PXD2A C2CD2L MCU DUOX2 TUBB2A GRIK1 ICA1L C2orf78 EEF1A2 DRD2 DCHS1 KCNK13 ANKRD11 RAD54L ADGRL3 CDC14C TMEM106A CFAP43 PPP1R14B IL36G SLC19A2 LGR4 F2 TAX1BP1 SOX1 ATRNL1 POLQ KCTD9

Column: cn2c00544_si_003.xlsx-Probe_5-Ensembl_Gene_ID
Caption: cn2c00544_si_003.xlsx
Genes (680): BRK1 DCLK1 ATP1A1 PRDX1 ASAH1 REXO2 PURA MBP USP14 SEC14L2 KIAA0513 ADGRL2 NUDC CETN2 ANXA2 ATP6V1A DNAJB1 KIF19 FXN VAPA CNTNAP1 UBA52 SLC17A7 CDH2 DNM1 SPTAN1 ARPC5L CAP2 HAPLN1 MAPRE3 CADM3 SNAP25 PCYOX1L ACP1 RUFY3 SH3GLB2 MYL6 RWDD4 APOE NRGN GDI1 SLC4A4 CAPZA2 PPP1R7 DLGAP4 MAP7D1 AK1 NFU1 HNRNPA2B1 STUM TNR PPP1R14A FARSA ABCB1 CYC1 SCN4A MAP6 FXYD1 CADM1 CKAP4 CAMK2N2 DPYSL2 PAFAH1B2 RTN1 ALCAM SYT5 PPP2R5E FABP7 MDH1 KCTD12 CTBP1 APLP2 TMPO NEGR1 ATP2B1 ACYP2 CACNA2D2 CACNA2D1 MAL2 SGIP1 RPS21 GOT2 TMOD1 CLTA CRMP1 HMGA1 SLC8A1 RABEP1 TUBB4B PFDN4 ARFGEF2 CFL2 TUBB2B CFL1 PRDX4 TPPP CRTAC1 GLRX5 PRDX5 VTA1 PAK1 GNB1 PTMS ETFB SLC12A5 WBP2 ENPP6 YBX1 NAPB GOT1 PURB CNPY4 NPTN RELCH ADAM22 RPSA CNPY2 FAM107B NACA GDA PHACTR1 BTF3L4 TBCA CYRIA VAT1L S100A13 MYT1L ATP2A2 RPS16 CPLX1 EWSR1 NEFM VDAC1 CDH13 DNAJB2 RFNG NCAM2 STX7 EHD1 MAPRE1 VAMP1 ATP2B2 PFN2 ATP6V1F GARS1 PTPRZ1 DLG2 CYB5D2 CACYBP PPIA BRSK2 ANK2 EEF1A2 CCT5 TARDBP RANBP1 CNDP2 CAMK2A TXNDC12 RALB CLTC BSN PRAF2 PPP3R1 HSPA9 EFHD2 TPI1 DDI2 ERVH48-1 ANP32A PCBP1 TOLLIP HNRNPU GMFB DPP10 RTN4 FREM3 PFDN1 EIF3G P4HB ARPP19 LAMTOR1 ATP6V1D TIMM9 EIF3J NRXN1 SGTA YWHAB DPP6 HSP90B1 SYN1 HNRNPA3 SLC25A12 RAB3A MANF CALM3 NUCB1 MYDGF NEFL NFASC TSG101 AP2A1 NOS1 HBE1 GNAO1 NRCAM UBE2L3 CALB1 PDCD5 KAZN YWHAH BSDC1 NECTIN1 CPLX2 HSPA8 NPM1 NOLC1 WDR13 TFG AAK1 AP1G1 ARF3 RAB5B STX1A GSK3A MAP2 CMPK1 OXR1 CHMP6 TMED9 SHANK2 HNRNPAB STX1B PCSK1N HNRNPK RPS4X SLC25A3 PCBP2 NOVA2 STIP1 APMAP BCAN FOLH1 CRK SEPTIN3 PDAP1 ACTN1 MTCL3 DCTN1 CADM2 SFN ATP6V0D1 CD47 HEPACAM SNCB AGA VDAC2 PRKAR1A SNAP91 SLC1A2 PPP3CA ATP6V1G1 CADM4 ARHGDIA FABP3 RAC3 PHB1 LYRM7 EIF4B KPNB1 EDF1 LGI1 PPP1R9A RALA RTN3 COX5A PRKCB ADAM23 NIPSNAP2 PKM VSNL1 TIMM13 ADD1 GLOD4 WASF3 TUBB2A CACNA2D3 MAP1LC3A RAB14 SH3BGRL NOBOX FUS NCS1 IST1 RAB5C ATP1B2 UBAP2L NDUFV2 LDHB ANP32B AGRN PCP4 PDIA3 PGK1 TUBB4A NECAP1 PGAM1 DDX39A NEO1 ATP5PO PSMD4 PSMA7 ADAM11 DLG3 PLPPR4 HCFC1 SORBS1 PLEC LSAMP RHOB SNRPA RAP1GDS1 PCDH1 S100B PKP4 STX16 EPHA4 QKI OMG SH3GL1 ENO1 FIS1 CDC42 TPM4 SAR1A DYNC1I1 BCL2L1 ITGA6 SLC8A2 GJA1 SLC3A2 SSR3 UBQLN2 TIMM8A ERP29 MDH2 DCTN2 PHB2 GNAI2 SNCA CARMIL2 CDC50A BAG5 PLXNA4 CHCHD3 RAB11A CASKIN1 NME1 GAA MYL12B RAB6B ATP6V0A1 NDUFA8 LETM1 TMSB10 PSMA4 HAPLN3 DYNLRB1 CPQ EIF5 RAP1B APP NRXN3 NDUFS8 SET ANXA6 CNTN5 ATP5F1B RAB7A DNAJC5 ATP5PB CALD1 RAP2B RPS3 SDC4 SPTBN1 HDGF EPS15L1 PACSIN1 GNG12 MTRES1 TPD52 GRIA2 NSFL1C CYCS PPIF TRAPPC3 ALDH1A3 CALR3 UQCRB SEPTIN8 CHRM1 PEX14 ATP5MK YWHAQ PITPNA SNX1 HSPD1 NCDN RPH3A PCBP3 MECP2 ANXA5 ABLIM2 MAP2K1 AK9 SYT2 L1CAM FABP5 PPP1R12A RBMX PFDN2 CS CNTN1 GRIA3 VGF KHSRP RAB3C SEZ6L PSIP1 TMX2 H2BC21 SIDT1 STX8 CHMP4B RETREG2 SH3BGR ALDOA SCN2B GAPVD1 TCP1 HSPE1 PAK3 HPCA NCEH1 IDH3A NTNG2 PPFIA3 MRRF CHP1 FKBP3 SH3BGRL3 WIPF1 RAB31 COXFA4 ANXA1 NTM DYNLL2 GNG7 DLG1 TUBA1A PSME3 LSM7 ASH1L BIN1 SYNPO RPS28 ALDOC SH3KBP1 RAB18 H1-3 MARCKSL1 GABARAPL2 SEPTIN7 CLNS1A MOGAT2 DUSP3 NUCLEOLIN ATP2B4 RRBP1 ITGAV PEA15 GPM6B CPE ATP5F1A INA PHAX AUH RAN RPL19 STXBP1 ICAM5 ATP1B1 IGSF21 BRSK1 NRAS ARL3 PPP3CB TPM3 SCRN1 PRXL2A SNX2 FH L3MBTL3 SCP2 YBX3 TMSB4X CBX3 PYGB CCT4 STMN1 SLC25A5 OPCML CAPRIN1 PGRMC1 MYO5A FLOT2 AMPH SH3GLB1 CALR ATP1A3 RWDD1 MRAS MIX23 ADD2 UCHL1 LIMCH1 OTUB1 GRB2 SCAMP1 STX6 ACYP1 RHOA SKP1 HSPA4 FKBP2 PBDC1 ACTB PTK2 MARCKS MAP1B DBNL GNAI1 LRP1 VIM SV2A PDHB GIP PLP1 FSCN1 NENF DYNC1I2 IGSF8 SLC2A1 SEPTIN5 TXN ATP1A2 RAP1GAP HOMER1 ADGRL3 ITIH3 ENO2 OLA1 EEF2 SOX1 RAB1A MAP1A OLFM1 SYT1 LINGO1 PPM1B RAB2A PARK7 RAB5A CACNG8 NIPSNAP1 RAB10 PHF24 DPYSL3 RAB35 PGM1 ARPC4 RBFOX3 VAMP2 FXR2 RAB27B DLST CNTN4 FAM114A2 NDEL1 PIR ATP6V1E1 GPRIN1 MAPK1 NPTXR HNRNPD DTD1 PTK2B EPB41L3 BAIAP2 ACO2 SGTB CYRIB CKB CLTB PPID DLG4 TUBB6 EPN1 SARS1 RPL23A TMEM65 TAGLN3 CNRIP1 RAD23B NCAM1 PSMB6 YWHAZ LIN7C TFRC ATP6V1B2 MAPRE2 SYNGR1 GAPDH NOL3 RHOG RGS7 GFAP RAB6A CIRBP ATP5F1D GPM6A HSP90AA1 PRDX6 HSPA5 RGS12 TCEAL5 LGALS1 CORO1A EIF4A1 ELAVL1 SPTBN2 YWHAG TPD52L2 NAPG EPB41L1 MTPN PDIA6 DNM1L TMOD2 HNRNPA1 PGM3 SLC25A11 RPLP2 UBA1 NCAN NUCKS1 PPP1R21 CNTN2 GGT7 DLD LASP1 NEFH SYN2 NTNG1 SYAP1 TPM1 MSN TKT PDHA1 ATP5F1E GABRA1 UBXN4 PPP1R9B SARNP SH3GL2 KRT1 HDGFL3 GNS SLC2A3

Column: cn2c00544_si_003.xlsx-Probe_5-Gene_Symbol
Caption: cn2c00544_si_003.xlsx
Genes (723): MANF GNAI2 CPQ AK9 DCTN2 HBE1 PRDX1 ARPC5L ENO2 HSP90B1 ATP6V0D1 MAPRE1 SNX1 UCHL1 EIF4A1 ATP2A2 CD47 EHD1 TMSB10 PTK2 PFDN4 MAP2 DNAJC8 LYRM7 QKI ANK2 STMN1 L3MBTL3 CALB2 CADM1 GFAP ATP2B2 PRKAR1A NPTXR HSPA5 WASF3 ATP1B1 NDUFA8 SEPTIN7 DLG3 RHOA VAPA MARCKS APMAP SLC25A3 PLP1 ALDH1A3 RELCH LRRC7 TBCA CADM3 YWHAH INA FAM114A2 TUBB4B CDH2 PSMD4 TIMM13 NRAS HNRNPAB LRP1 CRMP1 EEF1A2 ATP5MK SH3BGRL3 CYC1 GDA CACYBP NRGN ATP1A1 MAPT ALYREF PLEC GAPDH S100B LETM1 NIPSNAP2 GPRIN1 NOS1 FKBP2 SFN STX8 SYNGAP1 HNRNPA3 PFDN6 RAB1A CAPZA2 HSPD1 TPI1 SRCIN1 FH LIN7C PPP1R9B WIPF1 DBNL CPE PKM SYT1 SNAP25 LIMCH1 GOT1 HNRNPD ADGRL3 CHCHD3 CFL1 CNRIP1 MYO5A STX6 MECP2 PGAM1 CIRBP NDUFV2 NRCAM CASKIN1 LDHB ADD1 PCYOX1L PPID RABEP1 SIDT1 GLOD4 CLTA ICAM5 ATP1A3 PPP1R9A MIX23 CCT5 NENF ACYP2 OPCML RALB USP14 TOLLIP FUS CNTN5 SLC1A2 VDAC1 CACNA2D2 MAL2 TUBB6 RAB7A NUCB1 CRTAC1 TIMM9 NCAM1 OTUB1 KRT1 FABP5 YBX1 PDAP1 SH3GL2 NEO1 KIAA0513 SSBP1 DLG2 NEFH BTF3L4 VGF LSM7 PRDX5 PURA LASP1 RAD23B ANXA5 MAPRE3 PIR ACTB SPTBN1 DNAJC5 PAK3 HSPA4 VIM OXR1 CACNG8 SSR3 RAB18 ADAM23 ALDOC HNRNPK AAK1 CALM3 COXFA4 GNAI1 MOG UQCRB HDGFL3 CAMK2N2 GPM6B NDUFA6 ELAVL1 FLOT2 EIF5 PITPNA ETFB VTA1 GLRX5 DLG4 NCAM2 PPIF HNRNPR PHACTR1 MDH1 YWHAB TIMM8A HAPLN3 CNTNAP1 RTN3 AP2A1 ERVH48-1 PFDN1 RAB3C HCFC1 MYL12B SCAMP3 PYGB RPS28 PPM1B HSPA8 RAP1GAP RAB6A GNG12 MRAS CPLX2 DYNC1I2 RAB3A DPP10 PSMA7 DNAJB1 DTD1 TXN SHANK2 ATP5PO DYNC1I1 ATP2B4 MDH2 ACTN1 ATP6V0A1 UBE2NL SLC8A2 NME1 TUBB FKBP3 CAP2 ABCB1 EPB41L3 ITIH3 TMSB4X CNPY2 PARK7 EIF3G RPS3 SARS1 DNM1L MARCKSL1 ANXA6 CNTN1 CYCS SLC8A1 GSK3A KIF19 SEPTIN8 SLC4A4 PHAX CACNA2D1 NOVA2 TMX2 PTPRZ1 CNTNAP2 NAPB DLD PCDH1 NTNG1 SYT5 PDIA3 SYNPO ATP5F1D TXNDC12 RPS4X DNM1 TKT NRXN3 NTNG2 SYN2 IST1 PTK2B NECTIN1 ATP5F1A KHSRP CARMIL2 RAP1B YWHAE PCBP2 ADAM11 CYRIB RHOB RAB2A SNAP91 PPFIA3 NUCLEOLIN MAP7D1 CAPRIN1 UBE2L3 TPD52L2 SCN2B ATP6V1B2 AP1G1 MTPN SH3GLB1 RETREG2 ARPP19 RAP1GDS1 EPHA4 NCAN AGA GGT7 ACO2 HEPACAM NOBOX EEF2 NIPSNAP1 LINGO1 FARSA VAMP2 WBP2 PCP4 PRRC2A MAP6 TUBB2B FABP3 CNTN2 TUBB2A NEGR1 GMFB CKB CADM2 SGIP1 GPM6A COX5A FXN PRKCB SAR1A SLC12A5 SH3KBP1 SOX1 RRBP1 CS ARPC4 FSCN1 CDC50A STXBP1 STX1B GOT2 HSPA9 TPPP DYNLL2 NTM ASAH1 SYAP1 PPP3CB PGM3 AGRN SLC2A1 SIRT2 UBQLN2 RAC3 PHB1 P4HB RFNG UBAP2L PFN1 NDUFS8 TUBA1A SDC4 STX16 FIS1 TPM3 PDCD5 BSDC1 KCTD12 CLTC NOL3 GATAD2B VDAC2 HOMER1 PGK1 HSP90AA1 CHMP4B UBA52 EPS15L1 RBMX PRDX6 CALB1 ADGRL1 RHOG NSF DCTN1 PLPPR4 CNTN4 RPH3A TFRC RAB5A CETN2 BCL2L1 PPP3R1 TSG101 ADGRL2 APP HNRNPA2B1 EIF4B RGS12 SNCB UBXN4 BCAN CCT4 OLA1 RAB27B DCLK1 CLNS1A CTBP1 HNRNPA1 PPP3CA TPM1 GIP ANXA2 NSFL1C ARL3 HDGF SGTB LAMTOR1 ADD2 CORO1A NFU1 SHANK3 MAPK1 RTN1 CACNA2D3 TMED9 PEA15 HMGA1 UBA1 CPLX1 GRIA3 TARDBP EWSR1 PACSIN1 GAA ARFGEF2 FOLH1 ITGAV DPYSL2 PDHB ATP6V1F NEDD8 OMG DDI2 ATP5F1B SYN1 STUM SLC25A11 PPP1R7 YWHAZ CALD1 SCAMP1 EEF1B2 PRKACA ATP6V1A CNPY4 RAB31 NCEH1 SCN4A ARHGDIA ALDOA RAB5C DPP6 FABP7 CNDP2 DLST CFL2 GNAO1 LSAMP OLFM1 SH3BGR CRK ATP2B1 AK1 CBX3 CDC42 RPL19 CHMP6 DDX39A DLGAP4 NUCKS1 ATP6V1G1 PPP1R21 YBX3 MAPRE2 SCRN1 RBFOX3 ACYP1 MYL6 NEFM EDF1 SH3BGRL NRXN1 PTMS ATP6V1G2 DNAJB2 PALM2AKAP2 RWDD1 SORBS1 GLUD1 FLOT1 BAG5 ERP29 PCSK1N BRK1 PKP4 FXYD1 CALR GABRA1 SYNGR1 FAM107B PSMB6 MAP1A MAP1LC3A CHP1 NPTN TCEAL5 VAT1L HSPE1 STIP1 WDR13 SEC14L2 PRAF2 TPD52 SKP1 CHRM1 SEZ6L NUDC PSMA4 NFASC SET CYB5D2 HAPLN1 PFN2 FREM3 BRSK1 ANP32A TNR H2BC21 RANBP1 RUFY3 EIF3J TMEM65 ASH1L MTRES1 ATP6V1E1 ANXA1 MBP SEPTIN3 SLC17A7 CAMK2A CKAP4 PSIP1 PHB2 PGM1 MSN DLG1 SH3GL1 CALR3 ALB RWDD4 PPP1R12A BSN GNG7 CADM4 H1-3 SPTBN2 EPN1 CLTB PRXL2A PFDN2 MOGAT2 RPS21 ITGA6 ACP1 ALCAM TMOD1 DPYSL3 RAB10 PHF24 GNB1 PPP1R14A CANX SOD2 CTTN KPNB1 PCBP1 DYNLRB1 RPL23A RAB6B SV2A GNS CDH13 SLC25A12 SLC2A3 RAB14 GARS1 MYDGF BIN1 SCP2 PDIA6 SNX2 SARNP SPTAN1 TCP1 STX1A NACA PDHA1 GRB2 TFG PAK1 RGS7 PEX14 ABLIM2 SYT2 ENO1 DUSP3 YWHAQ GRIA2 NCS1 NECAP1 AMPH LSM2 STX7 MAP1B TMOD2 IDH3A FRG1 S100A13 PBDC1 GDI1 PRKAR2B SEPTIN5 SH3GLB2 EPB41L1 ATP6V1D ATP5PB CYRIA RAB35 NPM1 ADAM22 ATP1B2 RPLP2 MCRIP1 RAN ATP5IF1 ANP32B SGTA PLXNA4 LGALS1 TRAPPC3 ARF3 LDHA VAMP1 IGSF21 ACAP1 ATP5F1E NDEL1 SNRPA SLC3A2 NCDN PCBP3 PAFAH1B2 HNRNPU FXR2 EFHD2 TAGLN3 TPM4 PSME3 SLC25A5 HPCA CMPK1 APLP2 RPSA MRRF APOE TUBB4A RAB5B MTCL3 L1CAM BAIAP2 NEFL ATP1A2 RAB11A ENPP6 GABARAPL2 GAPVD1 RTN4 MYT1L SNCA GJA1 BRSK2 AUH MAP2K1 RAP2B PPIA TMPO RALA PRDX4 YWHAG REXO2 KAZN PGRMC1 PTPRD VSNL1 PURB NOLC1 IGSF8 NAPG PPP2R5E LGI1 RPS16

Column: cn2c00544_si_003.xlsx-Probe_7-Ensembl_Gene_ID
Caption: cn2c00544_si_003.xlsx
Genes (831): FABP3 DAB2IP C1orf198 DBNL AAK1 DNM1L TOLLIP RPL22 RUFY3 FMN2 YKT6 STX16 HPCAL4 SLC2A1 CAMK2A HNRNPDL ELAVL1 ATP5ME MAP1B REEP2 ABI2 CHGB SH3BGRL GNB1 ATP2B1 PCBP2 OPCML PLCB1 OMG SCN2A PTMS CDH2 SPTAN1 HBE1 SV2A CACNG8 ADGRG1 PLP1 SCP2 CHMP6 UBXN4 PPIF ONECUT3 GPR37L1 TXN EIF4H UBQLN2 CAMK2B NRGN PARK7 ADAM22 IMPA1 NHERF1 SLC8A2 MDH2 CYCS SEPTIN7 DNM1 PHF24 PAFAH1B2 SYNPO TBCA TOX2 RPS10 RAB7A PCP4 CUL3 PSMC2 UFM1 SYT1 HNRNPD PLXNA4 UBXN1 GPRIN1 GPM6A SNX18 RHOB TXNL1 DSTN SLITRK1 DTNB L1CAM MAP7D1 RPL12 PTPRG HSPA4L NRXN2 RPS12 ETFB C11orf68 AP2B1 PCBP3 RAB27B RAP1GDS1 EPN1 ADD2 YWHAG DYNLL2 PEX14 ITGAV LRRC38 RAB35 CSNK2A1 ABCB1 CRKL LSM8 CADM3 AGRN PAFAH1B1 CKAP5 ATP5F1D CALB1 PTK2B GGT7 PHB2 PKM PRDX5 MYL12B NUCLEOLIN HSPG2 DNAJB2 ACHE USP5 ATP1A1 TUBB4A RAB3A DHODH CPQ MAPK1 PGRMC1 LYRM7 HNRNPA3 DAG1 EPN2 WASF1 PSMA2 HAPLN1 PSIP1 TUBA1A CHMP4B KIF5A COX6C RAB31 ARPP21 NRXN3 G3BP2 GNAI2 GRPEL1 RDX CBLN1 ATP6V1A STMN2 TFG ERP44 DPP10 UBE2N NDUFV2 CADM1 RRAS2 SLC25A11 FSCN1 VDAC1 GPHN CACNA2D3 NIPSNAP2 GFAP P4HB ARPC5L AP1G1 VAT1L SNAP25 PRXL2A CNDP2 COX5A YWHAQ CADM4 CD47 LMNA STX6 CNTN1 PDCD5 PCDH7 DPYSL5 SLC1A2 LETM1 BTBD17 ACTR2 AK1 VPS35 CPLX2 SPTBN2 LRP1 SARNP SNCB RAB18 PSMA6 ASAH1 RRBP1 RBMX DLAT TRIM2 SSR3 NFASC RPS3A GNS SPTBN1 CRK SUGT1 RAB6B GJA1 MRAS SGIP1 PPP3CB NIPSNAP1 CLTB ENPP6 PAFAH1B3 LIMCH1 PRKCSH ATP6V1F DGKI NPTN PBDC1 TUBB6 NCAM1 COXFA4 BRSK2 YBX3 SH3BGRL3 SVEP1 STX1B WASL TPM3 HSP90AB1 CCT8 SYN1 TRAPPC3 HSP90AA1 NUP98 SYNJ2BP DIRAS2 NDUFA13 HSPD1 GNB2 MIX23 SNCA POR ENO2 CAMSAP3 CNTN4 BAIAP2 EFHD2 YWHAZ RPS7 SEPTIN3 PCDH1 GPC1 SCRN1 WBP2 ATP5MK ENO1 RGS7 NCEH1 STRN RAB4A CLTC HOOK3 EEF1G VAPB PPP1R12B GDA EEF1A2 ASTL TOM1L2 COX5B MTPN PTN RPL35 AUH H1-3 OXCT1 CHP1 TIMM8A ADAM10 CFL1 CYFIP2 PDHA1 VAMP2 VDAC2 AP2A1 DPYSL3 ATP6V1D ATG3 DYNLRB1 RAP1B RWDD4 FUS ADCY9 ATP5F1A NENF DDOST IGSF21 ANXA5 RAD23B STIP1 MECP2 SH3GLB1 SPOCK1 MAPK3 GOLGA2 PRDX4 EHD1 NEFL ARFIP2 ADAM11 MAP2K1 MAP1A CACYBP VAMP1 EVC2 PPP2R5E SHANK2 NUCKS1 ATP4A TST ELOB MAP1LC3A TPPP HK1 ATP5PB MAGEH1 NUCB1 SORBS1 ALS2 FXYD1 SFPQ SH3GLB2 RPS21 RAB5C TMOD2 CKAP4 APOE STMN1 ARHGAP21 TARDBP UCHL1 PGBD2 KIAA0513 HDGF CRTAC1 DNAJC6 ATXN2L CPLX1 TIMM9 GAPDH HPCA S100B PHACTR1 EIF5 SLC17A7 CDC42 ALCAM ARHGDIA PSMC5 CNP SH3BGRL2 CALR3 MANF LIN7A GOT1 PHGDH TPM1 TNR PKP4 GARS1 CRMP1 DENR TUBB2A VIM NECAB2 TAGLN3 ACYP2 REXO2 PDAP1 SLC25A3 UBQLN1 SCAMP1 NUDC EPS15L1 ATP2A2 NTNG1 NEGR1 DUSP3 CNTNAP1 SYNGR1 DBN1 CALR PABPC3 GANAB DYNC1I1 HSP90B1 TPM4 H1-5 ATP6V0A1 ATP6V1G1 ADAM23 MDH1 SH3GL2 NPTX1 ERC1 ATP5PO HNRNPU EEF1A1 HNRNPA1 RPLP2 CAPZA2 VSNL1 C11orf58 CACNA2D2 ITIH3 RAN EIF4B PTPRZ1 ATP6V0D1 NEFM ANK2 ATP6AP2 PLPPR4 PCBP1 AMPH ATP1B1 ATP2B4 KRT9 KIF2A HSPA8 ERP29 SYAP1 DPP3 YWHAH RHOA RALA MAPRE3 GRIA2 NME1 NACA RAB11A GNAO1 CLTA SORT1 DTD1 PLEC DDX3X IST1 PPP3CA KCNA1 CCT3 NECAP1 KRT2 CFL2 PRDX1 EPB41L3 TKT MAPRE2 CNPY2 PRSS23 CIRBP VDAC3 HNRNPA2B1 HTRA2 HNRNPK PPM1A FKBP3 LRRC59 LGI1 PACSIN1 NRCAM RAB14 HSPE1 PRKCA MYL6 ACP1 BSN SNTB2 STXBP1 DYNC1H1 IDH3A PRDX6 TPD52L2 RAB3D PDIA3 ATP2B2 HSPA4 RPL23A PHTF1 CALM3 DPYSL2 CACNA2D1 APP MYH9 SLC8A1 UTS2 LDHB GNAI1 SEC14L3 GRIN1 RPS16 SH3GL1 VCP PPP1R12A RPL38 OXR1 ENO3 CKB NPTXR FXR2 SDC4 FLOT2 GABRA1 PPIA SNX1 PDIA6 H2BC21 PAM CORO1A PPP3R1 TMPO SET UBA52 SNRPD1 HSPA5 PURB NDUFA11 LASP1 LAMTOR1 FKBP2 PEA15 PCYOX1L INA DLG4 SNX5 EHD3 RAB22A STUM ANXA6 UBR4 RHEB BRSK1 HEBP1 NRXN1 LAMTOR2 CCDC83 PFDN1 EIF4A2 SNRPA GPD1L RAB3C ADGRL2 DNAJA2 MYH10 PAK1 CCT6A KIAA1217 TNC PPP1R7 PRKCG SKP1 LRRFIP2 PICALM NRAS RPS4X UQCRB ATP6V1B2 USP14 CETN2 PYGB CAPRIN1 ATP5F1B MBP MRPL12 TMX2 ARK2N CMPK1 AP1S1 SDHA GNG10 NDUFS4 ACO2 CADPS NOVA2 TFRC PAK3 GDI1 PDCD6IP VGF ATP6V1E1 UBAP2L AP2M1 GNA14 RBFOX3 PDHB RAB5B SLC12A5 DIP2B STX1A MTCL3 CS SNAP91 KRT1 ATP5F1E OPA1 NDUFV1 EPB41L1 GOT2 FARSA SDHAF2 SEZ6L BCL2L1 TXNDC12 NCDN DPP6 PFN2 PLS3 NAPB RABEP2 FXN SHISA4 UBASH3A BASP1 SYN2 RABGAP1 DNAJC5 CEP295 BIN1 SLC2A3 ITSN1 SGTA HDGFL3 GRB2 ICAM5 SLC25A12 KPNB1 MSN GLOD4 DLG2 PSMA5 NOS1 NSFL1C TUBA4A TMSB4X SEPTIN8 NOL3 GAPVD1 PSMA1 SARS1 NPM1 ADD1 RAB10 PITPNA TMSB10 KHSRP CTBP1 NCAM2 NCS1 ATP1B2 ARF3 FIS1 ALDOC HSPA6 DLG1 NEO1 PDCD10 TRIM28 MAG CASKIN1 DLD TCEAL5 BCAN RWDD1 RPS8 LSAMP PGM1 RAP2B PPID COX6B1 GRM3 PGK1 TUBB2B HEPACAM ALDOA PLD3 PGAM1 TOMM70 SYP ACOT7 GMFB CHMP3 NOBOX FAM114A2 NAPA CPE PURA SHANK1 CNTN2 PTPN11 ACTB PPP2R1A DNAJB11 EIF3J MYO5A CDV3 RAB5A NAP1L1 DCTN2 TUBB4B MAP2 PDIA4 RABEP1 DCLK1 CAPNS1 SYNCRIP PALM ATP6V1H RAB6D PFDN2 CCT5 OTUB1 ANXA1 NDUFA2 RAB8A FOLH1 STK25 SYNJ1 ATP1A2 RPSA SYT2 NECAB1 SNX3 SUB1 DCTN1 MTRES1 DDX39A SCAMP5 EEF2 GNB5 PCSK1N TCFL5 GPM6B H1-0 TPI1 RAB2A LIN7C GIT1 NTM WASF3 FABP7 RTN4 ABI1 CARMIL2 COTL1 NECTIN1 DYNC1I2 RPS28 ACTN1 NUDT21 NFU1 HSPA9 SGTB HOMER1 EIF3A FABP5 CSDE1 TPD52 MAL2 UBE2L3 CADM2 CCT2 LINGO1 MARCKS VPS26B EWSR1 ARPC2 NAPG TLN2 PPP1R12C RAC3 RAB21 CDH13 STMN3 RAB6A INF2 ATP8A1 TSC22D4 PHB1 TIMM13 SNTB1 JPT1 PRDX3 ATP1A3 PPP1R9B MAPRE1 ELOA2 GSTM2 MYO18A PRAF2 PSMA4 AFDN ARHGEF17 OGDH VTA1 SLC25A5 SELENOF POLR1B PPP1R21 SLC4A4 S100A13 UBA1 NEFH RPS19 PPP1R9A SEZ6L2 ABLIM2 RELCH OCIAD2 NCAN KCTD12 PTPRS FH PSMD4 TMED9 CYRIB RAB1A
